Source: Rummagene, which extracts columns of genes from supplementary tables. Genes are given as human symbols even where the study used another organism, and not in the table's order.

Genes (253): ABCA10, ABCA6, ABCA8, ACTG1, ACTG2, ADAMDEC1, ADISSP, AHNAK2, ALAS1, ALDH1A3, ANGPTL1, ANGPTL2, APCDD1, ARGLU1, ARHGAP15, ARL4C, ATF3, ATF4, ATP6AP2, B2M, BAG3, BCAR1, BCL2L1, BDKRB1, BHLHE40, BRD2, BTBD2, C1orf122, C7, CALM2, CAVIN1, CCDC85B, CCPG1, CD248, CD302, CDC34, CDKN1A, CDKN1C, CFH, CHI3L1, CNN1, CNOT12, COL1A1, COL8A1, COTL1, CP, CPXM1, CRABP2, CREB3L1, CRYAB, CTHRC1, CTSB, CXCL2, CXCL3, DAXX, DDIT4, DDX17, DDX23, DLGAP4, DNAJA1, DNAJB1, ECSIT, EDIL3, EGR1, EGR3, EIF3E, EIF4A2, EIF5A, ENC1, EPHX1, ERH, FABP5, FAP, FBLN2, FBRS, FERMT2, FLNA, FOSB, FRZB, FSCN1, FTL, GADD45B, GAPDH, GAS7, GBA1, GEM, GLRX, H4C3, HDGF, HDLBP, HES1, HILPDA, HSBP1, HSP90AB1, HSPA8, HSPB1, HSPH1, ICAM1, ICAM4, IER2, IER3, IER5L, IFITM1, IGFBP3, IGFBP4, IRF1, ITGB8, ITIH5, ITM2B, JCHAIN, JMJD6, JUNB, KCTD10, KIAA0930, KLF10, KNOP1, LAMTOR2, LAPTM4A, LGALS1, LMCD1, LMO4, LTBP1, LUM, LXN, MAFF, MAGED1, MAP3K20, MARVELD1, MIDN, MMP2, MRGPRF, MRPL18, MRPL21, MRPS24, MSC, MT-ND3, MT-ND4L, MYL6, MYLK, N4BP2L2, NDFIP1, NDUFS5, NFIA, NFIC, NFKBIA, NFKBIL1, NFKBIZ, NICOL1, NME2, NR4A1, OAZ2, OSER1, PANX1, PAPPA, PARVB, PDK4, PDPN, PFKFB3, PHLDA3, PHPT1, PIM3, PKM, PLEKHH2, PLEKHO2, PLIN2, PLK3, PLOD1, PMEPA1, PNISR, PPIF, PPP1CB, PPP1R14B, PPP1R15A, PPP1R15B, PPP1R18, PRAF2, PROS1, PTGER2, PTGS2, PTOV1, RAB31, RCN3, RGS16, RGS3, RHOD, RIPK2, RNF24, RPL13A, RPL22L1, RPL31, RPL4, RPLP0, RPS17, RPS19, RPS20, RPS4Y1, RRAD, RTL8C, SAMHD1, SDK1, SEC61A1, SELENOP, SEPTIN7, SERF2, SERPINH1, SERTAD1, SERTAD2, SGCE, SH3PXD2B, SIRAL2, SLC25A25, SLC2A3, SLC39A14, SLFN11, SMIM10L1, SOD2, SOX4, SPHK1, SPON1, SQSTM1, SRP9, STK17A, SULF2, SUMO2, SYPL1, TAGLN, TLE4, TMEM50A, TMEM51, TMEM59, TNFAIP3, TNFAIP6, TRIB1, TRIM28, TSC22D1, TSC22D3, TSHZ2, TUBA1A, TUBA1B, TUBA1C, TUBB2A, TUBB3, TUBB4B, TWIST1, TXNDC17, TXNIP, UPP1, UQCRC1, VCAM1, VMP1, ZC3H12A, ZFP36, ZYX
Column: mmc2.xlsx-marker_genelist_fibroblasts-gene

Paper: PMC13710380
